Gene lists read by software from the paper's tables and supplementary files (Rummagene). Names were converted to human gene symbols, whatever the organism studied; row order is not kept.

Genes (6): NLRC3, GABBR2, SLC22A10, CASZ1, DTNB, IFFO1
Column: 41380_2022_Article_1437.nxml--Unnamed_1; 41380_2022_1437_MOESM2_ESM.xlsx-single_variants_annotation-Gene; 41380_2022_1437_MOESM1_ESM.docx-1-Unnamed_1
Caption: significance for the Tau pathology/Degeneration, Aβ Pathology, or Non-AD synaptic functioning PC. See Table **3**  Genes with exome-wide significant associationsGene–IFFO1DTNBNLRC3SLC22A10GABBR2CASZ1

Genes (7): GABBR2, SLC22A10, IFFO1, NLRC3, DTNB, CLCNKB, CASZ1
Column: 41380_2022_1437_MOESM1_ESM.docx-2-Unnamed_1
Caption: on this multi-ancestry sample, but European ancestry only analyses are provided as sensitivity analysis (**Supplementary Methods**)  Supplementary Methods; Results; Tables S1, S3-S6; Figures S1-S4

Genes (18): SRF, SERPINA11, GPAM, COQ6, DMAC1, CLU, APOBEC3B, NCAM2, RALGPS2, TXNRD2, ZFYVE21, AMBN, POGLUT1, PRPS1L1, MAST4, CHI3L1, MMP7, UTS2R
Column: 41380_2022_1437_MOESM1_ESM.docx-3-Unnamed_1
Caption: on this multi-ancestry sample, but European ancestry only analyses are provided as sensitivity analysis (**Supplementary Methods**)  Supplementary Methods; Results; Tables S1, S3-S6; Figures S1-S4

Paper: PMC9126805
